Paper: PMC11919400
Source: Rummagene, which extracts columns of genes from supplementary tables. Genes are given as human symbols even where the study used another organism, and not in the table's order.

Column: mmc2.xlsx-S1-gene; mmc2.xlsx-S2-ID
Genes (1553): TOMM6, BRICD5, ENOSF1, COX20, MRC2, PLEKHH1, GOLGA8A, RPL26, GABRD, GJB6, NR4A1, CDK11A, CDK2, SIGLEC10, RBM4, BICDL1, ROGDI, HERC1, RPL37, LRP10, CADPS, PRSS3, MMP2, TMSB15A, NPIPB12, ASPDH, ECE2, VAMP5, IGFBP2, SCHIP1, CD4, RAPGEF3, A1BG, LDLRAD3, SYNPR, FSTL1, N4BP2L2, FAM219B, HLA-DQA2, GALNT9, S100A10, EEF1D, TYROBP, CLK3, GARNL3, SLC31A1, ABI3, DCTN1, GRN, ZNF337, CHD5, ZFR2, LY86, PTGS1, PBK, NEIL1, SOWAHA, NPIPA5, SRGN, TROAP, MTCP1, MAL2, SH3GL3, SDC1, ST14, DTNB, NOMO3, CAPG, CXCR4, PDE1B, CDKN1A, DCAF5, MS4A6A, CAMK4, MYC, ANXA3, SIGLEC8, FAM204A, POLR2F, TM2D3, CXCL8, NCAPG, FBXL2, CD99, TSKU, CCN2, STXBP6, GOLGA8B, POLR2J3, CROCC, ACLY, MYOM2, DMTN, NME2, MACF1, TGFB1, AKR1C1, PCSK6, GINS1, WDR27, AP1G2, SMO, BBIP1, HMGN4, EGLN2, CCM2, GPX1, ARL6IP4, PDLIM2, SERPINA1, SELENON, PANX2, CNGA3, C5AR1, ADARB2, UCP2, FAIM2, NAPB, TUBB3, PPFIA2, ZNG1F, TMEM151B, SAA1, EGR1, GNG5, PI3, NXT1, CENPA, GPX8, CD58, PDIA4, TLCD3A, FAAH, BST2, SCAPER, SELENOW, SYDE1, EIF3CL, MCRIP2, SLC25A48, PRPF40B, CPT1B, TMEM235, PTPRM, NPIPA3, MSI1, ATP1A3, PRKCG, CEP55, PNISR, PHLDB1, NDC1, HLA-DOA, SFI1, STRC, OSMR, RAB26, MAPRE1, TMEM97, TNC, ITIH4, OLFML3, RELN, PDIA2, PLVAP, KIAA0040, MDFI, GTF2I, FJX1, SOX2, SRSF5, NACA, ZNF692, MARCKS, FN1, CKAP4, MCM2, MOBP, MGST3, MDH1, POFUT1, RGS19, SYT1, FUCA1, ILK, GABRG2, DDN, SLC39A14, OLFML2B, ASF1B, SULT1A1, AMY2B, TNFRSF21, GSTM2, HLA-C, MAN2C1, PYURF, LGI3, LAPTM4B, SCN1B, GP1BB, ZNF638, SAMHD1, JPH4, CYTL1, ST18, RAB3A, COL4A2, ANKRD13D, HLA-A, BCAN, ITGB2, DGKA, KCNH3, PPT1, ABCA7, CAPN5, PDE2A, MELK, FBXO2, RPS24, ZNF276, TAF1D, SEMA4D, APOL4, WNT10B, PAX6, FCGR3A, TLCD3B, ZNG1A, FTL, HLA-B, WNK2, MMP14, ANGPTL2, KLC1, GPC4, RSKR, NAP1L1, CCDC167, NDUFB8, PLAU, TGIF2, SF3B4, PLEKHF2, NOP10, SEPTIN4, CA3, NEGR1, IGFBP5, ASIC3, YPEL3, HAS2, ADGRE5, ARHGEF4, NPIPB4, NDRG4, SHANK1, PAM16, DRAXIN, TTLL3, LIME1, IGFBP7, LMO7, CPVL, NEDD8, RPN1, COL6A2, CKMT1B, SLC1A5, JAG1, IL13RA1, SARS2, NBL1, CRIP1, CACNA1A, SLCO1A2, RGS7, NDUFA5, LAPTM5, CAV1, DTX3L, ASCL1, CDCA8, ADIRF, RRP9, LRRC25, PAK6, ETNPPL, SYNDIG1L, APBB1IP, HSF4, TNFRSF19, TAGLN3, MEOX2, MS4A7, RASGRP2, LHFPL3, UQCRB, SLC6A15, OPALIN, DYNC1H1, TP53, RBFOX1, HSD17B10, KCNT1, LHPP, FAM156A, FGF17, KCNN1, SYT5, SERPINI1, RNASEK, OSTC, CHPF, MAFB, FBP1, KCNMA1, EMILIN3, GTF2H4, SYK, HIF1A, NOMO2, EML2, CLK4, AGAP2, EFNB1, DBNDD2, PTPN5, ATXN2, NRAS, FOXM1, GNG3, FRY, CX3CR1, KIAA0930, RGS16, BTG3, NRXN3, GABRB3, VSTM2B, ASPSCR1, TUBA8, IGFBP3, UROS, TREM2, TSPAN6, ARHGDIB, SFRP4, HHATL, MIA2, TEAD2, PRRT1, DEGS2, SNX32, EZH2, FUCA2, MOG, FSTL5, RPL39, LRRC37B, IFI35, OLR1, H3-3A, CD44, STARD10, HERC2, CAMKK1, HSPA1A, ARHGEF6, LRCH4, RABL2A, SHTN1, TAP1, DLGAP5, LTF, ODC1, DGCR6, PLSCR3, TMCC2, GRM4, SLN, C1orf226, SGIP1, BEGAIN, NDUFA11, WIF1, DST, PHLDA1, IGSF3, FDX2, HLA-DPA1, PRODH, CEBPD, TGFBI, GAD2, SKA3, CDC45, FAM156B, SNX15, CMTM6, RYR2, RUNDC3A, MZT2A, C5orf15, FAM47E, CHN2, ACSL6, AOPEP, XRN2, PHYHIP, PDPN, ASPHD1, BSCL2, GNB3, EEF1G, CPEB1, ALDH2, SASH3, LRRC7, CABLES1, MCF2L2, DNASE2, CTSS, TNFRSF25, CHKB, DMRTA2, LFNG, TLE5, IDH3A, HLA-DRA, GNG12, MCUB, NUSAP1, TUBB, MMP9, PLA2G2A, KIF5C, PPFIA4, TWSG1, CHST14, WBP1, MAGED4B, GRIK3, CELF4, SDR39U1, OGDHL, NDUFB2, RAB11FIP4, ABCA5, NCAPH, ATP6V1G2, DPYD, CCK, SPTBN4, KNDC1, MUSTN1, CALCRL, MCM6, PI4KA, RGS14, SLC8A2, S100A4, MUL1, ERCC5, MPRIP, SH3PXD2B, CERCAM, IER5, NPEPL1, RPL17-C18orf32, CSF1R, UBR4, DNAJC12, CD163, RNASEH2A, TRIM17, CBS, SYN2, AK1, SERF1B, EGFL8, BEX5, MAPK10, PLOD1, PAGR1, CLASRP, ANKHD1, CYB5D1, EMP3, FAM20C, FXYD1, AKR1C2, SLC2A10, IGFBP4, RPH3A, VIM, NDUFA7, RNASE6, KCNA1, ATP6V0C, H2BC12, TIMP3, SLC39A1, AARSD1, HPCA, CRIP3, HCK, ALKBH6, SERPINH1, AHR, AGAP4, MAPK8IP2, RPL37A, NEFL, CCDC136, SHOX2, IGSF6, HLA-DRB5, VWA5B2, FMOD, CNTNAP2, FAM131C, TIMELESS, SELPLG, MCF2L, PDZD7, KIF20A, SV2B, PCBP3, FZD7, S100A3, PLEKHA1, CDH2, OBSCN, SMN2, MTG1, SPC25, UPF3A, TCF19, CPLX3, SAMD9, IQSEC3, ZSCAN18, TBCD, LGI4, NRM, FAM86B1, PACSIN1, ABCC5, SYNE1, RNF220, CCPG1, KIRREL1, C1R, CATSPER2, GNB5, TAC1, AGAP3, SPEG, SNCA, RNPC3, PHACTR3, SEC31B, RPL17, FGF13, NDUFS7, HLA-DQB1, TMEM179, DLL3, GAL3ST4, SPTBN2, RAPGEF4, HID1, TNFSF13B, S100A11, PTPRN, GAS1, PRR11, NID1, PLA2G4B, SAMD14, KIF4A, S100A9, ARL17A, SEMA5A, ATP6V0E1, FPR3, RBM34, MSANTD3-TMEFF1, EHD2, CARTPT, MCTP1, CTSK, NAMPT, SLC40A1, EPB41L3, NOL12, BRSK2, KDELR2, UPK3BL1, PNMA3, ETFB, DAD1, CDT1, PROCR, GIMAP2, RAB31, YBX1, MAPK8IP3, OAS3, GAK, HPCAL4, CENPM, SPOCD1, DLG2, MYH7B, CAMTA1, ESM1, C3AR1, THBS2, IDH1, MFNG, PSMA6, CEMP1, SNAP91, RPS6KL1, MYD88, GPR183, CCDC57, FCER1G, CDRT4, SPSB3, C4B, SGSM2, PCNA, CXCL10, CRISPLD1, PAAF1, KIF18B, CEP15, RASA4B, PKD1, BIRC5, EMP1, PDZD4, CCN1, GRIN1, HRH1, MRNIP, TNXB, JMJD7-PLA2G4B, KLHL4, PGAM2, CDK10, ODF2L, CCDC78, L1CAM, ADAM9, JUN, HAGH, SERPINE1, MTURN, GABRG1, TRIM21, STMN2, ZACN, TMEM130, TNFAIP6, PTPRZ1, POSTN, SLC35B2, GADD45A, SPC24, HFE, COL1A1, PLAAT4, FKBP1B, C11orf98, SEPTIN5, MATR3, TMIGD3, RPN2, UBE2T, PLP2, YPEL4, CCDC180, BRSK1, SURF4, CCZ1B, TCIM, CARMIL2, RGS11, LIF, PDLIM1, APLP1, RDH10, NUF2, SH3YL1, ZFP36L2, STRADA, LRRC37A2, SPTB, HOXC10, SYCE1, SPINT2, TMEM119, ILF2, GSTM5, ARHGAP18, TRAM1, RNF122, SRGAP2B, C1QTNF5, SPACA6, FKBP10, BACC1, C4A, ZNF280D, LRRC24, RP2, KAZN, MT-ATP8, CORO6, NIBAN1, CDCA5, SCLY, CHN1, RPS10-NUDT3, RPE65, CCDC88B, GEM, SLC6A13, S1PR3, KRT222, TMEM191C, HECTD4, RAB20, ATP5MJ, NKAIN2, MSR1, FTCD, YJEFN3, PSPH, RBFOX3, PPP1R12C, ABHD4, NPM3, CMC4, CBFA2T3, PALM, RASAL1, GINS2, SH3GLB2, CALR, LRRFIP2, RTN1, PPP1R16B, SLIRP, KCNC1, CELF6, TIPE2, ATP6V0A1, MMP17, AK5, LRRC17, PACS2, KIF2C, PPP1R13B, HPCAL1, CCND2, KPNA2, CFI, TSPOAP1, FTH1, COMMD3-BMI1, CKMT1A, MIB2, SPI1, DAG1, ARHGAP44, PLIN3, KIFC2, CDCA4, SNX7, VIPR1, FAM228B, SARNP, CNDP1, AQP1, MMP24OS, CMC2, APOBEC3C, TCEAL6, TMEM158, PTRH1, ELOVL2, MAGT1, TBC1D3L, NECAB2, CTSO, RSRP1, LY96, RELL2, LYZ, PTGFRN, CPNE6, CCDC92, NAP1L2, CACNG3, CCNB2, CHCHD2, FAM153A, U2AF1, AEBP1, CDK1, DOLK, BOLA2B, FXYD7, KIF11, LCNL1, COX6C, TUT4, PSMB8, H1-2, PPIC, SVOP, ADAM11, CCL2, SDHC, PRCD, VANGL2, STX1B, DNAJA4, MYO18A, ACTG1, PPP1R18, CDC20, TRIM3, SLC60A1, SCN2A, RTEL1, RHOA, KDELR1, TNNI3K, TMEM37, FAM181B, DMXL2, GPNMB, SPIRE2, CHCHD10, TCEAL2, CKS2, ZNF436, SLC6A12, CA9, PCLO, TIMP1, GDF1, ADAP1, FOXJ1, RYR1, CAMKV, PIMREG, FLNC, HEPN1, PRR4, EPCIP, TYMS, PVALB, GPR34, CYB5A, CYBB, PINK1, BAIAP2, HLA-DQA1, C12orf76, PLEK, HLA-DPB1, NCDN, DDX25, ACTB, SIGIRR, ISG15, CHPF2, PPP1R3E, LY6H, GATB, KIAA0408, PROS1, CAMK2A, AP3B2, CMTM3, CXCL16, VAMP8, RRM2, TRIB2, CCNB1, CCDC71, TP53I3, TPD52L1, DGKZ, ZFYVE28, ARPP21, ATP2B3, INAFM2, CAMK2B, COL1A2, GPX7, UBAP1L, HAVCR2, MFAP4, MPPE1, BGN, CLIC4, LMNB1, ACAD11, DYNC2I2, ABCA2, RNF212, CNN3, RND3, CAVIN1, SPMIP6, ZFYVE21, CAMTA2, MRPL53, EEF1AKMT3, NDC80, STX1A, ID4, VCAM1, LMAN2, HERC3, GSDMB, GABRA1, EPHB6, CDCA7, NSG2, EIF4EBP1, MTMR3, USP34, DNAJB6, AURKA, CDH18, RBP4, KRTCAP2, CLEC2L, TOMM5, SELENOM, STXBP5, SPP1, HAPLN4, DOC2A, ID3, PDE4DIP, CSPG4, TSPAN12, SKP1, TNK2, CENPF, DMRTC1B, NNMT, C18orf32, RAB4B, ZSWIM8, NAIP, TPPP, OVCA2, HMOX1, RIPPLY2, GABARAP, GABRA5, ZNG1B, BBS1, DISP2, NEURL1, COX4I1, CABP1, KCNC4, CALU, TOGARAM2, ZNRF3, MRPS24, SDC3, A2M, RBM5, BCL2A1, CCDC85C, CASP3, OLFM1, CCNI2, SFTPC, CHAD, EIF3I, CAPN3, CYFIP2, GNAL, CYP2E1, TIMP4, CENPW, KLHDC8A, RALYL, PFN1, SNRPN, PPIP5K1, SGSM1, RGS10, GABRB2, NMNAT2, PKP4, IBSP, IL13RA2, DNAJC7, STMN4, PTTG1IP, WASF2, ITPR1, ANAPC15, CHI3L2, CALB1, PLA2G4A, SPX, MAP7D2, HCLS1, TMEM255A, CPLX1, SRRM3, EVL, SH2D5, ADORA2A, P2RX5, PSMD9, DDX39B, CHMP4A, TMT1B, SLX1A, PIK3AP1, ARHGDIG, PLGLB1, CHIC2, NDRG2, MDN1, SPOCK3, TNNT1, TMEM176B, SYN1, RPL27A, CBLN1, CBX7, NAGA, FHL3, DTL, CHGB, SLC6A17, CDKN2C, PYGL, BRF1, CACNA1B, POU3F2, GDPD5, SOX11, FBXL16, BLTP1, INSYN1, GLS2, LCN12, VAT1, CYP46A1, NEFH, ADCY5, RCC2, CCR1, CASKIN1, BCL11A, UBE2V1, CLIC1, SOAT1, ZNG1E, BUB1, MYT1L, TMEM60, NDUFA3, RCC1, TMX1, S100A16, NOTCH1, NDUFA10, SH3BP5, ACKR3, KCNAB1, SPTAN1, CPLX2, LRRN4CL, GALNT17, CCNA2, MBP, EDEM2, LOXL3, LYRM9, ANXA5, BCO2, CHORDC1, SMYD3, KREMEN1, EVI2B, RPL38, TSPYL2, RAP2B, NPM2, ASB3, PRMT7, BDH1, CALY, MOK, PCSK7, EIF3C, CPXM1, TTC4, CYP51A1, GRIN2C, PCP4, TRAPPC5, TPX2, ZDHHC11, GOLGA7B, LPAR5, NEK2, APLNR, CD300A, ZWINT, TPST1, E2F1, INA, PHF24, LMO3, HLA-DRB1, PTX3, SLC35F6, MEX3A, DNAAF1, GATD3, NPIPA1, TK1, DOC2B, DEMA1, DYNC1I1, MCM3, MAL, LOC102724594, PCLAF, CES4A, KLHL3, MICAL3, CNNM1, TREX1, SLC2A11, LOX, L3MBTL1, PTTG1, MLXIPL, TNFRSF6B, PDXP, NPIPA9, LAT, ZNF410, IFI6, RAB42, FBLIM1, C2orf92, DNAJC25-GNG10, SRPX2, TRAPPC12, SMIM3, SULT1A3, SMIM11, PLLP, TUBA4A, CARNS1, JAKMIP1, WFDC1, ATOX1, NCAN, PENK, EFEMP1, CALB2, TF, KCNAB2, PNCK, LAMC1, ANXA1, FCHO1, SRCIN1, EIF4A1, BCAS1, PLEKHA4, CNPY3, TMSB10, JPH3, DOCK9, KCNK1, SNRPB, GPS2, MTPN, C2CD2L, TPM1, SLC1A6, HLA-DMA, ATP8A1, TNFRSF1B, MDK, DMKN, SOX10, RIMS1, ARPIN-AP3S2, SRPX, NUMA1, EZR, CD74, RPL13, GFAP, LAPTM4A, CNTNAP4, SCN2B, AIF1, RIMS2, RAB40B, SLC27A5, NGRN, SH3GL2, KIFC1, SLC16A1, CRYM, AGT, FRRS1L, AHI1, VSIG4, TUBB4A, CD86, PPFIA3, NDUFV2, ZCCHC12, NTN1, EMILIN1, SLC35F2, SNCB, C1QC, MTCL1, LPL, SPNS1, NPIPA8, LTO1, SLC25A27, MYO15B, MYBL2, ACTL6B, FCGBP, LOXL2, GABBR1, LPCAT4, TTC9B, HAPLN2, EGR2, GET4, RALGAPA1, FCGR2A, SLC6A7, FSCN1, DPY19L1, SERTAD1, MICAL2, LMTK1, CACNB3, GBP1, NPIPB5, CA10, ZNF23, ALOX5AP, AURKB, NDUFB1, COL7A1, MYCBP2, PLPP2, SOX9, ABCC3, FPR1, NEBL, MT-ND2, PRKCB, COQ6, ABCA1, TTC7B, THOC1, ARC, PPP1R1A, PLA2G4C, KIF1A, TNFRSF12A, CLK1, GLIPR2, ALDH1B1, SEM1, RBBP9, HSPA5, ZDHHC11B, DLGAP3, UHRF1, CCZ1, ARL4C, HOXA5, CMC1, SNAP25, VAMP1, APBA1, OIP5, C1QA, PNMT, STK17A, RGPD6, GPSM3, PRKCZ, NCF2, PRRT2, HBA1, ELMO1, CA11, EPN1, DNM1, SCRT1, PTAFR, SPINK8, DEXI, DRC11, TLR2, RAB32, CENPH, WSCD2, GABARAPL1, PILRB, KLF10, JMJD7, HAGHL, RPS29, CDK6, SRXN1, HDDC2, SERGEF, MICOS10, NRSN1, FRA10AC1, MRPL38, CHI3L1, SOX4, CD14, CELF3, DNLZ, TOP2A, ZNF177, NDST2, ANK3, SULT1A4, MEMO1, ITGAV, SYNGR3, GNB4, STEAP3, PLTP, SYNGR1, SPARC, BCHE, KCNJ9, RAPGEFL1, RPS23, LSM2, LUC7L3, PSMG4, SPTSSA, FIBIN, TAGLN2, NEFM, CUL9, FOLR2, SPRY4, COL4A1, ABLIM2, KIAA0513, DDX47, ANO6, PLCH2, WLS, GNAO1, HJURP, PMP2, B4GALT5, SEC61A1, KCNIP2, MAML2, CD22, SYP, DDOST, KALRN, OGFOD2, SRRM2, S100A1, ASRGL1, KCNK4, COL3A1, TOP3B, PAIP2B, ANKRD36, RPL34, MROH7, LGALS3BP, ANKS1B, BCAT1, LOC102724023, ZFP36, SST, NDUFA13, CACNA2D2, VSNL1, HILPDA, XBP1, ECHDC2, MGP, NCF4, KIF5A, PSMC1, HDAC10, SLC16A4, FABP6, CDK4, GNS, NPIPB3, APLN, DLG4, ST8SIA3, TEN1, PIGT, NPIPA7, PPP2R2C, NRXN2, UNC13C, EDNRA, HAUS7, NADSYN1, RAP1GAP, GTSE1, ABTB1, ZNF536, CALN1, F2R, H4C9, S100A6, RPL36A, RPL31, TIMP2, SNCG, GDF15, MEST, NES, PTGDS, SYT4, GAD1, SOCS3, CRLF1, LUM, TUNAR, NMB, SLPI, ETV4, EGFR, SHANK3, TGFBR1, B3GNT9, C3, STXBP1, F13A1, C1QL1, S100A13, DBP, C1QTNF4, LCP1, TARBP1, HLA-E, GABRA2, DIABLO, SULT4A1, RASGRF1, CD248, MNDA, PSD, POC1A, POGLUT3, COL5A2, DAP, LRRC55, PIK3R2, RASA4, SLC17A7, ABCB6, RNASE2, LGI1, ALYREF, SLC12A5, ZC3H14, CD53, CENPU, P2RY12, IRF9, PITPNM3, MKI67, GALT, SALL1, SORBS2, MS4A4A, TNFRSF1A, AQP4, PRDX4, SERF1A, CD93, ACAP3, ACSBG1, PTN, UBE2C, MAST1, TGFBR3L, HLA-DMB, ABHD16A, SLC7A10, PCP4L1, H2AX, NEMF, HK2, RNF207, HRH3, DPYSL3, C1QB, CELF5, LUC7L, ABCC8, ELK3, PRMT6, CD276, AS3MT, PRMT8, MSN, MATK, AIFM3, RFC2, TACC2, NKX6-2, PPP1R1B

Column: mmc2.xlsx-S3-SwissTargetPrediction_STP
Genes (87): FLT3, MAOA, PTGS1, CA14, SLC6A2, IGFBP4, HTR2A, AKR1B10, ALOX15, PTPRS, TOP1, IL2, STS, PIM1, MCL1, TBXAS1, PARP1, CA1, TNKS, PFKFB3, TLR9, GLO1, PTGS2, MMP9, PON1, CA7, IGFBP3, CA3, ESR1, TNKS2, XDH, SNCA, MMP12, AKR1B1, CDK6, APP, HSD17B2, SYK, CA2, NOX4, IGFBP2, CD38, CA5A, TTR, CYP1B1, IGFBP1, F10, GSK3B, ACHE, CYP19A1, MAOB, CA6, EGFR, ALOX5, HTR2C, CRHR1, IGFBP5, MMP2, ALDH2, CBR1, PPARA, ESR2, MIF, PLAU, ARG1, PLAT, AURKB, CA12, ESRRA, BAD, ABCB1, PTPN1, ESRRB, CFTR, CA13, ABCG2, IGFBP6, CA9, CSNK2A1, ABCC1, ADORA1, ALOX12, HSD17B1, MGAM, CA4, TYR, ADORA2A

Column: mmc2.xlsx-S3-SuperPred_SP
Genes (127): LGALS3, HDAC8, PTPN11, MAP2K2, ACE, SLC1A2, AAK1, NTSR2, SCD, ACVRL1, CXCR4, CBX4, CDC25C, CTSD, QRFPR, P2RX4, PIK3R1, CFTR, KDM4A, ERAP1, ACVR1B, HDAC5, GLS, GBA2, APEX1, TNIK, NFKB1, STAT1, TYRO3, MAPK3, SERPINE1, AXL, CAPN1, FFAR4, CDK5, ERN1, TTR, HDAC2, RPS6KA3, CYP3A4, CPT1B, PRCP, NR4A1, NR1I2, CDC25B, MME, EGLN1, ALOX12, ANPEP, ESR1, ESRRA, SCN3A, MIF, CHRNB4, FGR, GUSB, F13A1, RPS6KA6, THRA, DCUN1D1, SLC1A1, MAPKAPK2, PDE11A, GRIN1, RORB, KDM1A, SLC1A3, TFPI, IMPDH2, CDK2, HSP90AA1, PKN2, CACNA1B, CSNK2B, CLK4, MELK, TDP1, SLC2A1, PSMB9, TRIM24, ESR2, TOP2A, BLM, GLRA1, AVPR1B, HSD17B10, CTSS, CHUK, RPS6KA1, DUSP3, METAP2, ADRB1, SLC6A5, PIN1, AKR1C1, TLR8, MINK1, GPBAR1, ESRRB, GRIA2, DPP4, PRKCZ, MC5R, YES1, LDHB, EIF2AK1, STK3, MAP3K11, NR3C2, NFE2L2, GSK3B, ACACA, CHEK1, BMP2K, F2R, MAPT, NLK, KLF5, XDH, TBXA2R, NTRK3, FCGRT, GRK5, PSMB1, CHKA, PTGER1, CAMKK2

Column: mmc2.xlsx-S3-PharmaMapper_PM
Genes (291): GALE, MMP2, DPEP1, MAPK10, FNTA, BCAT2, NR3C2, JAK3, RAP2A, BCL2L1, HPN, PITPNA, ADH5, CA2, TGFB2, FGFR1, EEA1, GART, RXRB, UCK2, KIT, ABL1, CLK1, SULT1E1, RAB5A, APAF1, LCK, INSR, NR1I2, MTAP, NR1H3, PRKCQ, CDK6, MMP12, AGXT, LYZ, SRC, CASP1, PCMT1, METAP2, TGFBR1, AKR1C3, AKT2, NR3C1, ADAM17, GBA1, TPH1, GSTA1, HDAC8, LCN2, RXRA, CDK7, THRB, CDK5R1, HSD11B1, RHOA, BIRC7, ARF4, BACE1, TNK2, SELE, ADK, MMP3, AMD1, HCK, KIF11, TRDMT1, MIF, CTSB, S100A9, GSTZ1, CYP2C9, PLA2G2A, AMY2A, AR, MAN1B1, NQO2, F7, MMP8, BST1, AKR1C2, MAPKAPK2, ALDOA, SDS, PAK6, EPHX2, WARS1, UAP1, F2, AKR1B1, GMPR, GMPR2, KAT2B, CTNNA1, CTSS, PTPN11, HADH, HSP90AA1, PPP1CC, PDPK1, GSTA3, RAF1, DHFR, PTPN1, ZAP70, TRAPPC3, FECH, ARHGAP1, GCDH, MET, HEXB, TPI1, XIAP, RBP4, MMP13, REG1A, AURKA, REN, AHCY, ARG1, PDK2, ITK, MAOB, SULT2B1, EIF4E, RND3, NR1H4, FABP6, FABP4, GCK, KDR, CTSL, PDE5A, GP1BA, PPARG, PGR, RORA, ABO, RARA, HRAS, NMNAT1, RNASE3, GPI, TYMS, NQO1, PYGL, LTA4H, RARG, CD1A, APRT, STS, RARB, BCHE, HSPA8, HNF4G, CHIT1, GSTP1, ESRRG, AKR1C1, JAK2, ADAM33, OTC, GSR, TPSB2, F11, DCK, GSTT2B, RAB9A, FKBP3, CYP19A1, CBS, CDC42, SORD, MMP1, ACP3, NR1H2, HK1, RNASE2, FHIT, MAPK8, RAC1, ALDH2, CRABP2, MMP7, HSD17B1, CTSK, DTYMK, FKBP1B, ALB, MAPK14, DHODH, CCNA2, PCK1, FABP7, EGFR, PLAU, OAT, CES1, ACE, MMP16, FDPS, NME2, GSTM2, SERPINA1, CBR1, BRAF, MMP9, DPP4, GSTM1, ELANE, ESR1, SHBG, DDX39B, ESR2, NT5M, APOA2, PNP, LGALS3, STAT1, BHMT, HPRT1, PAH, SOD2, FGG, PPARA, MME, CDK2, PDE4D, PADI4, CHEK1, ERI1, CASP3, TK1, PDE4B, FKBP1A, HINT1, FGFR2, ARL5A, PKLR, HMGCR, IGF1, ATIC, PDE3B, GSK3B, SULT2A1, GC, PIM1, NMNAT3, CSK, TEK, VDR, RAB11A, IMPDH1, ATOX1, ERBB4, PLEKHA4, NOS3, SEC14L2, FABP3, PIK3R1, HAGH, F10, IMPDH2, TTR, CDA, DAPK1, PNMT, SYK, DUSP6, FOLH1, ISG20, RFK, UMPS, PAK5, MAP2K1, SHMT1, HNMT, TGM3, CCL5, CLEC4M, THRA, PAPSS1, ANG, CFB, NOS2, DUT, LDHB, GNPDA1, PRKACA, LGALS2, RAN

Column: mmc2.xlsx-S4-genistein-glioblastoma_intersection_gene
Genes (67): CA3, FKBP1B, HSD17B10, SERPINA1, LYZ, SERPINE1, TGFBR1, RHOA, F13A1, F2R, NR4A1, CLK1, MELK, PLA2G2A, GRIN1, CASP3, CDK6, PAK6, ALDH2, CTSS, PRKCZ, SNCA, HCK, TK1, NME2, DDX39B, RND3, TOP2A, AURKB, CXCR4, FABP6, MMP2, PLEKHA4, HAGH, AKR1C1, IGFBP4, RBP4, RNASE2, SYK, PNMT, S100A9, ATOX1, CLK4, CTSK, CBS, IGFBP3, PYGL, CA9, IGFBP5, PTGS1, MMP9, BCHE, AKR1C2, PLAU, CDK2, AURKA, KIF11, TYMS, ADORA2A, MAPK10, CCNA2, CACNA1B, EGFR, CPT1B, IGFBP2, GSTM2, TNK2

Column: mmc2.xlsx-S7-node1
Genes (42): MMP9, SERPINE1, IGFBP4, CDK6, IGFBP5, AKR1C1, CXCR4, PTGS1, PAK6, RBP4, KIF11, NR4A1, AURKA, PLAU, CA9, CA3, CBS, ALDH2, LYZ, CCNA2, IGFBP2, TK1, FKBP1B, TOP2A, CTSS, ADORA2A, RHOA, S100A9, MELK, CTSK, BCHE, CLK1, F2R, AURKB, EGFR, MMP2, PRKCZ, CDK2, HCK, IGFBP3, CASP3, PLA2G2A

Column: mmc2.xlsx-S7-node2
Genes (42): MMP2, LYZ, EGFR, SNCA, CDK2, PLAU, NME2, RHOA, CTSK, NR4A1, IGFBP4, TYMS, CXCR4, HCK, RND3, MMP9, IGFBP5, TGFBR1, SYK, IGFBP3, MELK, HSD17B10, CTSS, KIF11, CDK6, AURKB, CASP3, IGFBP2, SERPINE1, CCNA2, PTGS1, PLA2G2A, PRKCZ, S100A9, AKR1C2, TK1, TNK2, F2R, CLK4, SERPINA1, RNASE2, TOP2A
